Paper: PMC11061113
Source: Rummagene, which extracts columns of genes from supplementary tables. Genes are given as human symbols even where the study used another organism, and not in the table's order.

Column: 41431_2024_Article_1550.nxml-Table_4-Gene
Genes (5): MLH1, EPCAM, MSH6, MSH2, PMS2
